Gene lists read by software from the paper's tables and supplementary files (Rummagene). Names were converted to human gene symbols, whatever the organism studied; row order is not kept.

Genes (10): TNF MYC IL12A ID2 BIRC5 CD44 FGF18 FGF20 PROM1 TGFB1
Column: pone.0192958.s001.xls-Primers_not_in_the_main_text-Unnamed_1
Caption: colon cancer cell line or not induced (see raw data in the supplementary file **S1 Fig**)  Raw data of all the experiments mentioned in the article and their statistical analysis where applicable.(XLS)  Click here for additional data file

Paper: PMC5819803
